Paper: PMC11179120
Gene lists read by software from the paper's tables and supplementary files (Rummagene). Names were converted to human gene symbols, whatever the organism studied; row order is not kept.

Column: bbae291.nxml-Table_1-Random_forest
Genes (25): CD2, CD48, CD53, CDKN2C, CELA2A, CLSPN, CNKSR1, CSF1, EPHA10, EPHA2, FLG, GJA4, GPR88, HSD3B2, IVNS1ABP, LDLRAP1, LY9, NEGR1, NMNAT2, OLFML3, PLA2G5, SLC30A2, SLC6A17, TARBP1, TBX15

Column: bbae291.nxml-Table_1-Gradient_boosting_classifier
Genes (16): ADGRL4, CDKN2C, CELA2A, CHD5, CLSPN, CNKSR1, EPHA2, FLG, GPR88, LDLRAP1, LY9, NMNAT2, OLFML3, PRDX6, TARBP1, TBX15

Column: bbae291.nxml-Table_1-Recursive_feature_elimination
Genes (9): CELA2A, CLSPN, CNKSR1, CSF1, EPHA2, LDLRAP1, NMNAT2, OLFML3, TARBP1

Column: bbae291.nxml-Table_1-LassoCV
Genes (10): CLSPN, CNKSR1, EPHA2, HSD3B2, LY9, OLFML3, PLA2G5, TARBP1, TBX15, TTLL10
